Gene lists read by software from the paper's tables and supplementary files (Rummagene). Names were converted to human gene symbols, whatever the organism studied; row order is not kept.

Genes (8): PPT2, C6orf47, CLIC1, BAG6, WHR1, MSH5, PRB3, GPANK1
Column: pone.0116147.s001.pdf-0-Gardens
Caption: seed was recycled, store bought or a gift from a friend or relative (see **S1 Table**)  Overview of all garden sample sets, each sample set representing one garden and consisting of one leaf from 30 individual maize plants. The column ‘Maize variety’ gives the name that the farmers provided us with during the collection of the samples. The column ‘Origin of maize’ contains the information we were given on the origin of the plants, in cases were the maize was recycled we tried to get information on where the original seeds came from, however this proved difficult. Under PCR results, the p35s column indicates how many of the 30 leafs in the sample test were positive for p35s. Then follows a test for the maize reference gene zein, the insect resistant trait Cry1Ab, and the insect resistant event MON810 (Bt-maize). Lastly a test for the herbicide tolerant event NK603 (Roundup Ready) is given. Positive and negative results are indicated by + and −, respectively. Finally, information is given on whether the farmer participates in recycling or sharing of seeds (in the cases where this information was accessible.(PDF)  Click here for additional data file

Paper: PMC4281112
